Paper: PMC5035084
Source: Rummagene, which extracts columns of genes from supplementary tables. Genes are given as human symbols even where the study used another organism, and not in the table's order.

Column: pone.0163362.s003.docx-0-Gene
Caption: 14 pathogenic or likely-pathogenic variants and 24 variants of unknown significance (Table 2, see **S2 Table**)  Prediction of mutation consequences by sequence-based computational methods.(DOCX)  Click here for additional data file
Genes (32): ACTN2 JPH2 MYOZ2 MYPN CACNB2 VCL HCN4 LDB3 CACNA1C JUP RANGRF ANK2 NEBL EMD TRPM4 BAG3 TMEM43 DSP ILK PDLIM3 ACADVL SYNE2 TTN EYA4 MYH7 SCN5A SCN4B TMPO MYOM1 TNNI3 KCNH2 MYBPC3

Column: pone.0163362.s005.xlsx-Sheet1-S4_Table_List_of_the_interactions_with_literature_references_supporting_interaction_network_given_in_Figure_2
Caption: Including 30 interlinking proteins the network consists of 66 proteins connected by 124 interactions (**S4 Table**)  List of the interactions with literature references.(XLSX)  Click here for additional data file
Genes (54): ABL1 TNNI3 SUN1 ILK DAG1 ANK2 JUP CAV1 DMD EMD BAG3 MYOM1 TMEM43 MYPN POMGNT1 GLI1 LMNA KCNE2 DYSF GSK3B TTN SCN4B SUN2 CTNNB1 DSC2 CCND1 FHL1 CDH1 HCN4 PRKCA CACNB2 FKTN MYBPC3 LIMS1 DSP MYOM2 TRPM4 MYH7 CDC42 KCNQ1 NEBL PDLIM3 CAV3 ACADVL KCNE1 SYNE1 LDB3 NFATC1 AKT1 PLN ACTN2 HIF1A RANGRF SYNE2

Column: pone.0163362.s005.xlsx-Sheet1-Unnamed_2
Genes (52): CTNNB1 TMPO MYBPC3 ACTN2 DAG1 LDB3 KCNQ1 MYOZ2 TNNI3 SYNE2 ACADVL LMNA MYH7 JPH2 TMEM43 MYPN GSK3B RAN PDLIM3 HIF1A CDH1 DMD ITGB1 NFATC1 DYSF CCND1 CAV3 PLN MYOM2 TTN EMD ABL1 DSC2 KCNE2 CDC42 SCN5A CAV1 ILK CACNA1C MYOM1 PARVB TNNT2 HCN4 KCNH2 JUP NEBL AKT1 KCNE1 SYNE1 DES VCL POMGNT1

Column: pone.0163362.s004.docx-0-SNP_within_frequency_range_1_1000-1_10000_MAF_0_1-0_01
Caption: SNPs with a population frequency of 1:1000–1:10 000, which resulted in another 39 variants (**S3 Table**)  Rare SNPs identified in patients with RCM.(DOCX)  Click here for additional data file
Genes (17): TTN PDLIM3 TMPO CACNA1C HCN4 ANK2 KCNH2 VCL JPH2 TMEM43 MYPN EYA4 SCN5A TRPM4 MYOM1 NEBL ILK

Column: pone.0163362.s002.docx-0-TargetID
Caption: the literature, including 108 genes that are implicated in cardiomyopathies or inherited arrhythmia syndromes (**S1 Table**)  List of studied genes (Almazov_CardioMyoPathy_Arrhythmia_Noonan Design ID: 27291–1393420132).(DOCX)  Click here for additional data file
Genes (107): FKTN RANGRF CRYAB SPRED1 MYBPC3 KCNJ2 LAMA4 VCL CACNB2 GLA TRPM4 PLN ACTC1 JUP DMD LDB3 MYOM1 TNNT2 NEBL SLMAP ABCC9 CACNA2D1 DTNA PSEN1 PTPN11 KCNJ5 FHL1 ANKRD1 CALR3 CACNA1C EYA4 MYOZ2 TMEM43 CSRP3 PRKAG2 FXN LMNA MYL2 MYPN ILK AKAP9 ANK2 SCN1B SNTA1 SCN5A JPH2 RYR2 DSC2 KCNE3 TPM1 MAP2K1 CALM1 HCN4 DES MYLK2 MYH7 BAG3 SCN4B KCNH2 KCNE1 TNNC1 CBL ACTN2 MYH6 SHOC2 TRDN KCNQ1 TGFB3 NEXN BRAF DMPK PKP2 KCNE2 CASQ2 SOS1 NRAS TNNI3 TCAP SCO2 KCNJ8 KCND3 HRAS SDHA SLC25A3 NOS1AP DSP TTN SCN3B FHL2 NF1 KRAS MYL3 RBM20 CAV3 PDLIM3 EMD MAP2K2 LAMP2 DSG2 GPD1L GAA MRPL3 KCNE5 TMPO PSEN2 SGCD RAF1
